Paper: PMC11109692
Source: Rummagene, which extracts columns of genes from supplementary tables. Genes are given as human symbols even where the study used another organism, and not in the table's order.

Column: f1000research-12-152488.nxml-Table_2-Formulation_code; f1000research-12-152488.nxml-Table_6-Formulation_code
Genes (10): F9, F3, F7, ATP5PF, F11, F10, F12, F5, F8, F2
